Paper: PMC7093549 (part 3 of 6)
Gene lists read by software from the paper's tables and supplementary files (Rummagene). Names were converted to human gene symbols, whatever the organism studied; row order is not kept.

Column: 41598_2020_62279_MOESM2_ESM.xlsx-ST25-Unnamed_9
Caption: Supplementary Dataset
Genes (2301): A1CF, AADACL4, ABCA10, ABCA13, ABCA7, ABCB1, ABCB5, ABCC5, ABCC9, ABCD1, ABCF2, ABCG8, ABI1, ABI3, ABL1, ABL2, ABLIM2, ACAN, ACD, ACE, ACKR3, ACO1, ACOXL, ACSL3, ACSL6, ACSM1, ACSM2A, ACTB, ACTL7B, ACVR1, ACVR1B, ACVR2A, ACVR2B, ADAM10, ADAM2, ADAM22, ADAM29, ADAM7, ADAMTS12, ADAMTS17, ADAMTS18, ADAMTS20, ADAMTS3, ADAMTS9, ADAMTSL3, ADCK1, ADCY1, ADCY8, ADD2, ADD3, ADGRA1, ADGRB3, ADGRD1, ADGRG4, ADGRL1, ADGRL2, ADGRL3, ADGRV1, ADH1B, ADNP, ADRA1A, AFDN, AFF1, AFF3, AFF4, AFM, AFMID, AGBL2, AGO4, AHCTF1, AHI1, AHNAK, AHNAK2, AJAP1, AJUBA, AKAP11, AKAP13, AKAP6, AKAP8, AKAP9, AKR1B10, AKT1, AKT2, AKT3, ALB, ALDH2, ALK, ALKBH6, ALLC, ALMS1, ALOX12, ALPK2, ALS2CL, AMER1, AMOTL1, AMPH, AMY2B, ANGPT1, ANK1, ANK2, ANK3, ANKLE2, ANKRD12, ANKRD17, ANKRD24, ANKRD26, ANKRD36, ANO4, ANPEP, AOX1, APC, APLNR, APOB, APOBEC2, APOBEC3B, APOL2, AR, ARAF, AREG, ARHGAP26, ARHGAP28, ARHGAP32, ARHGAP35, ARHGAP4, ARHGAP5, ARHGEF10, ARHGEF10L, ARHGEF12, ARID1A, ARID1B, ARID2, ARID3B, ARID5B, ARIH1, ARMH3, ARNT, ARNT2, ARPC1B, ARRDC5, ARSD, ASB15, ASH1L, ASL, ASPM, ASPSCR1, ASTN1, ASTN2, ASXL1, ASXL2, ASXL3, ATF1, ATF7IP, ATG13, ATG2A, ATG7, ATIC, ATM, ATP10A, ATP10B, ATP10D, ATP1A1, ATP2A2, ATP2B3, ATP2C2, ATP4A, ATP5F1B, ATP6V1B2, ATP8B2, ATR, ATRX, ATXN1, ATXN3, ATXN3L, AXIN1, AXIN2, AZGP1, AZIN1, B2M, B4GALT3, BABAM1, BABAM2, BANF2, BAP1, BARD1, BAX, BAZ1A, BAZ2A, BAZ2B, BCL10, BCL11A, BCL11B, BCL2, BCL2L10, BCL2L11, BCL2L12, BCL3, BCL6, BCL7A, BCL9, BCL9L, BCLAF1, BCOR, BCORL1, BCR, BHMT2, BICRA, BIRC3, BIRC6, BLM, BMP5, BMPR1A, BNC2, BOC, BOK, BPIFB1, BPTF, BRAF, BRCA1, BRCA2, BRCC3, BRD3, BRD4, BRD7, BRD8, BRINP3, BRIP1, BRPF1, BRPF3, BRSK1, BTG1, BTG2, BTK, BTLA, BTN3A2, BTNL3, BUB1B, C1QL2, C2CD3, C2CD4C, C3, C3orf70, C6orf118, C6orf136, CABIN1, CABLES1, CACHD1, CACNA1A, CACNA1C, CACNA1D, CACNA1E, CACNA1H, CACNA2D1, CALCR, CALD1, CALR, CAMKK2, CAMTA1, CANT1, CAP2, CARD10, CARD11, CARD6, CARF, CARNS1, CARS1, CASP3, CASP8, CASP9, CATSPERT, CBARP, CBFA2T3, CBFB, CBL, CBLB, CBLC, CC2D1A, CCDC102A, CCDC102B, CCDC120, CCDC178, CCDC28A, CCDC6, CCDC61, CCDC63, CCDC81, CCDC88A, CCER1, CCKBR, CCNB1IP1, CCNB2, CCNC, CCND1, CCND2, CCND3, CCNE1, CCNL1, CCNQ, CCR4, CCR5, CCR7, CCT6B, CCT8L2, CD163L1, CD1B, CD1D, CD200, CD209, CD274, CD28, CD36, CD58, CD70, CD74, CD79A, CD79B, CD83, CDC25C, CDC27, CDC42, CDC42BPB, CDC42BPG, CDC50A, CDC73, CDH1, CDH10, CDH11, CDH12, CDH13, CDH17, CDH18, CDH19, CDH2, CDH23, CDH24, CDH9, CDHR1, CDHR2, CDHR3, CDK12, CDK13, CDK14, CDK4, CDK6, CDKN1A, CDKN1B, CDKN2A, CDKN2AIP, CDKN2B, CDKN2C, CDON, CDX2, CDX4, CDYL, CEBPA, CELA1, CELF4, CELSR3, CENPF, CEP152, CEP170, CEP43, CEP76, CEP83, CEP89, CFAP45, CFAP47, CFAP54, CFAP70, CFAP74, CFHR2, CHCHD7, CHD1, CHD2, CHD3, CHD4, CHD5, CHD6, CHD7, CHD8, CHD9, CHEK2, CHGA, CHIC2, CHMP2B, CHPF2, CHPT1, CHST1, CHST10, CHST11, CIBAR2, CIC, CIITA, CIMAP1D, CIMIP2A, CIROZ, CLASP1, CLASP2, CLCN4, CLCN7, CLIP1, CLIP2, CLK3, CLP1, CLSTN2, CLTC, CLTCL1, CMKLR1, CMTR2, CNBD1, CNBP, CNGA4, CNKSR1, CNOT1, CNOT3, CNOT9, CNTLN, CNTN1, CNTN4, CNTN5, CNTN6, CNTNAP1, CNTNAP2, CNTNAP3, CNTNAP5, CNTRL, COL11A1, COL12A1, COL14A1, COL1A1, COL1A2, COL22A1, COL25A1, COL2A1, COL3A1, COL4A1, COL4A2, COL5A1, COL5A3, COL6A3, COL6A6, COL7A1, COL9A2, COX6C, COXFA4L3, CPAP, CPEB3, CPNE1, CPQ, CPS1, CRACD, CRB1, CREB1, CREB3L1, CREB3L2, CREB3L3, CREB3L4, CREBBP, CREBZF, CRLF2, CRNKL1, CRTAM, CRTC1, CRTC3, CSDE1, CSF1R, CSF3R, CSH1, CSMD1, CSMD2, CSMD3, CSNK1A1, CSNK2A1, CSNK2B, CSPG4, CTCF, CTDNEP1, CTIF, CTNNA2, CTNNA3, CTNNB1, CTNND1, CTNND2, CUBN, CUL1, CUL3, CUL4B, CUL7, CUL9, CUX1, CX3CR1, CXCR4, CYFIP1, CYLD, CYP2A7, CYP2C8, CYP2C9, CYP2E1, CYP4F22, CYP7B1, CYSLTR2, DACH1, DACH2, DAO, DAXX, DAZAP1, DBR1, DCAF1, DCAF12L2, DCC, DCHS1, DCLK1, DCLRE1C, DCSTAMP, DCTN1, DDB2, DDIT3, DDR2, DDX10, DDX25, DDX3X, DDX41, DDX5, DDX51, DDX55, DDX6, DDX60L, DEFB115, DEK, DENND4B, DGCR8, DGKA, DGKI, DHX30, DHX58, DHX9, DIAPH1, DIAPH2, DICER1, DIP2C, DIS3, DISP2, DLC1, DLEC1, DLG3, DLK1, DLL1, DMD, DMXL1, DNAAF5, DNAH1, DNAH12, DNAH14, DNAH2, DNAH3, DNAH5, DNAH7, DNAH9, DNAJB1, DNER, DNM2, DNMT1, DNMT3A, DOCK2, DOCK4, DOCK8, DOT1L, DPP6, DPY19L3, DPYD, DRC9, DRD3, DRD5, DROSHA, DSC1, DSC3, DSE, DSG1, DSG4, DST, DTHD1, DTNA, DTX4, DUSP16, DUSP2, DUSP7, DUSP9, DUXA, DYNC1I1, DYRK1A, DYSF, E2F3, EBF1, ECT2, ECT2L, EDAR, EDC4, EDNRB, EED, EEF1A1, EEF2, EGFR, EGR2, EGR3, EI24, EIF1AX, EIF2AK1, EIF2AK4, EIF2S2, EIF3A, EIF3E, EIF4A1, EIF4A2, ELAVL2, ELAVL3, ELF1, ELF3, ELF4, ELK4, ELL, ELMO1, ELN, ELOC, EMG1, EML4, ENTPD6, EP300, EP400, EPAS1, EPB41L3, EPC1, EPG5, EPHA1, EPHA2, EPHA3, EPHA4, EPHA5, EPHA6, EPHA7, EPHB1, EPHB4, EPHB6, EPPK1, EPRS1, EPS15, EPYC, ERBB2, ERBB3, ERBB4, ERBIN, ERC1, ERCC2, ERCC3, ERCC4, ERF, ERG, ERRFI1, ESPL1, ESR1, ESRRG, ETNK1, ETS1, ETV1, ETV4, ETV5, ETV6, EVC2, EVPL, EWSR1, EXOC8, EXPH5, EXT1, EXT2, EYA4, EYS, EZH1, EZH2, EZR, F5, F8, FAAH2, FAM111B, FAM117A, FAM131B, FAM133A, FAM135B, FAM171A1, FAM171B, FAM47C, FAM50A, FANCA, FANCC, FANCD2, FANCE, FANCF, FANCG, FANCM, FANK1, FAS, FAT1, FAT2, FAT3, FAT4, FBLN2, FBN2, FBXO11, FBXO28, FBXO31, FBXW7, FCER1A, FCGR2B, FCRL1, FCRL4, FCSK, FEN1, FES, FEV, FGA, FGF19, FGF2, FGF5, FGFBP1, FGFR1, FGFR2, FGFR3, FGFR4, FH, FHIT, FHOD1, FIP1L1, FKBP9, FLCN, FLG, FLI1, FLNA, FLT1, FLT3, FLT4, FLYWCH1, FMN2, FMNL3, FMR1, FNBP1, FOLH1, FOXA1, FOXA2, FOXB2, FOXE1, FOXK1, FOXK2, FOXL2, FOXM1, FOXO1, FOXO3, FOXO4, FOXP1, FOXQ1, FOXR1, FOXR2, FPR1, FREM2, FRMD7, FRMPD4, FSCB, FSIP1, FSTL3, FSTL5, FTCD, FUBP1, FUS, FXR1, FYB2, FYN, FZD1, FZD3, G3BP1, G6PC1, GABRA1, GABRA6, GABRB2, GABRG1, GALNT13, GAS7, GATA1, GATA2, GATA3, GBE1, GCSAML, GDF5, GIGYF2, GLI1, GLI3, GLIPR2, GLIS2, GLRA3, GLT8D2, GLYR1, GML, GMPS, GNA11, GNA12, GNA13, GNA14, GNA15, GNAI2, GNAQ, GNAS, GNAT1, GNB1, GNPTAB, GOLGA5, GOLGA6L6, GOPC, GORASP1, GOT1, GPAM, GPAT4, GPATCH4, GPC3, GPC5, GPC6, GPHN, GPR174, GPR183, GPRIN1, GPS1, GPS2, GPX5, GRB2, GRHPR, GRIA3, GRIK3, GRIN2A, GRIN2D, GRM1, GRM3, GRM8, GSDME, GTF2I, GUCY1A2, GUSB, GXYLT1, H1-2, H1-3, H1-4, H1-5, H1-8, H2AC11, H2AC16, H2AC17, H2AC20, H2AC6, H2AC7, H2AZ2, H2BC11, H2BC12, H2BC17, H2BC5, H2BC9, H3-3A, H3-3B, H3-5, H3C10, H3C2, H3C3, H3C4, H3C8, H4C2, H4C4, H4C5, H4C8, H4C9, HAVCR1, HCN1, HDAC2, HDAC7, HDAC9, HECTD1, HECW1, HECW2, HELZ2, HEPACAM2, HERC1, HERC2, HERPUD1, HES1, HEXA, HEY1, HGF, HHAT, HIF1A, HIKESHI, HINFP, HIP1, HIVEP1, HK3, HLA-A, HLA-B, HLF, HMCN1, HMGA1, HMGA2, HMGB1, HNF1A, HNF1B, HNF4A, HNRNPA2B1, HNRNPK, HNRNPU, HOOK3, HORMAD1, HOXA10, HOXA11, HOXA13, HOXA7, HOXA9, HOXC11, HOXC13, HOXD11, HOXD13, HPD, HRAS, HSF1, HSP90AA1, HSP90AB1, HSPA1L, HSPA4, HSPB8, HSPG2, HTR1E, HTR3C, HTRA1, HUWE1, HVCN1, HYCC2, HYDIN, ID3, IDH1, IDH2, IFI27, IFIT3, IFT140, IGF1R, IGF2, IGF2BP2, IGF2R, IGFN1, IGLL5, IGSF10, IKBKB, IKZF1, IKZF2, IKZF3, IL13RA1, IL18RAP, IL1A, IL1B, IL2, IL21R, IL2RG, IL33R, IL36A, IL4R, IL6ST, IL7R, IMP4, IMPG2, ING1, INHBA, INO80, INPP4A, INPPL1, INSR, INTS12, IPO5, IPO7, IQGAP2, IRAG1, IRAK4, IRF2, IRF2BP2, IRF4, IRF5, IRF6, IRF7, IRF8, IRS1, IRS4, IRX6, ISX, ITGA4, ITGAE, ITGAV, ITGB7, ITIH1, ITK, ITLN1, ITPKB, ITPR3, ITPRID1, IWS1, JAG1, JAK1, JAK2, JAK3, JAKMIP2, JAZF1, JUN, KALRN, KANSL1, KARS1, KAT6A, KAT6B, KAT7, KBTBD11, KBTBD4, KCNA4, KCNA6, KCNAB1, KCNB2, KCNJ5, KCNU1, KCTD8, KDM1A, KDM1B, KDM2A, KDM2B, KDM5A, KDM5C, KDM6A, KDR, KDSR, KEAP1, KEL, KHDRBS2, KHSRP, KIAA1549, KIF16B, KIF1A, KIF1B, KIF21A, KIF21B, KIF27, KIF2B, KIF5B, KIT, KLF2, KLF4, KLF5, KLF6, KLHDC4, KLHL5, KLHL6, KLHL8, KLK2, KMO, KMT2A, KMT2B, KMT2C, KMT2D, KMT2E, KNDC1, KNL1, KNSTRN, KPNB1, KRAS, KREMEN1, KRT13, KRT15, KRT222, KRTAP12-1, KRTAP13-3, KRTAP20-2, KRTAP4-3, KRTAP4-5, KRTAP5-5, KTN1, LAMA2, LAMA3, LAMA4, LAMC1, LAPTM4B, LARP4B, LASP1, LATS1, LATS2, LBP, LCE4A, LCK, LCP1, LCTL, LDB1, LDLRAD1, LEF1, LEMD2, LEMD3, LEPROTL1, LETM1, LFNG, LHFPL6, LIFR, LILRB1, LIMCH1, LIMK1, LLGL1, LMCD1, LMNA, LMO1, LMO2, LMX1A, LOXHD1, LPAR4, LPP, LRFN5, LRIG1, LRIG3, LRP1, LRP1B, LRP2, LRRC17, LRRC37A3, LRRC55, LRRC7, LRRIQ1, LRRIQ3, LRRK1, LRRK2, LRRN3, LRRTM1, LRRTM4, LRTM3, LSM14A, LTA4H, LTBP2, LTBP4, LTK, LUM, LUZP2, LYL1, LYN, LYRM9, LZTR1, MACC1, MACF1, MAF, MAFA, MAFB, MAGEA1, MAGEA6, MAGEC1, MAGEC2, MAGEC3, MAGED1, MAGI2, MALRD1, MALT1, MAML1, MAML2, MAML3, MAMSTR, MAP2K1, MAP2K2, MAP2K3, MAP2K4, MAP2K7, MAP3K1, MAP3K12, MAP3K13, MAP3K21, MAP3K4, MAP3K5, MAP3K9, MAP4K3, MAP7, MAPK1, MAPK7, MAPK8IP1, MAPKAPK5, MARK2, MARK3, MAS1L, MAST3, MAX, MB21D2, MBD1, MCHR1, MCHR2, MCMBP, MDC1, MDM2, MDM4, MECOM, MED1, MED12, MED12L, MED13, MED23, MEF2B, MEF2C, MEF2D, MEN1, MEP1A, MET, METTL14, METTL3, MGA, MGAM, MGAT3, MGMT, MICAL2, MIER3, MINAR1, MITF, MKI67, MKRN3, MLF1, MLH1, MLH3, MLLT1, MLLT10, MLLT11, MLLT3, MLLT6, MLXIPL, MMP13, MMS22L, MN1, MNAT1, MNX1, MORC4, MOS, MOV10, MPEG1, MPL, MPO, MRAS, MROH2B, MRPL18, MRPS21, MRPS31, MRTFA, MSH2, MSH3, MSH5, MSH6, MSI2, MSN, MSR1, MST1, MST1R, MTCP1, MTHFR, MTMR8, MTOR, MTUS2, MUC1, MUC16, MUC17, MUC2, MUC4, MUC6, MUTYH, MXRA5, MYB, MYBL1, MYBL2, MYC, MYCBP2, MYCL, MYCN, MYD88, MYH11, MYH2, MYH4, MYH7, MYH9, MYL12A, MYO18B, MYO1B, MYO1G, MYO5A, MYO9A, MYOCD, MYOD1, MYOM2, MYOM3, MYT1, N4BP1, N4BP2, NAB2, NACA, NALCN, NAT10, NAV1, NAV3, NBEA, NBN, NBPF1, NCAM2, NCAPD2, NCAPD3, NCAPG2, NCAPH2, NCF2, NCKIPSD, NCOA1, NCOA2, NCOA4, NCOR1, NCOR2, NCSTN, NDC80, NDRG1, NDUFB9, NDUFV2, NEB, NEBL, NEDD4, NEFH, NEK2, NETO2, NEURL4, NEUROG2, NF1, NF2, NFAT5, NFATC2, NFE2L2, NFE2L3, NFIB, NFKB2, NFKBIA, NFKBIE, NGEF, NHERF1, NID1, NIN, NIPA2, NIPBL, NKTR, NKX2-1, NKX3-1, NLN, NLRC5, NLRP1, NLRP3, NLRP5, NMBR, NMRK2, NONO, NOP58, NOTCH1, NOTCH2, NOTCH3, NOTCH4, NOXA1, NPAP1, NPM1, NPNT, NR1H4, NR3C1, NR3C2, NR4A2, NR4A3, NRAS, NRG1, NRG2, NRG3, NRIP1, NRK, NRXN1, NRXN2, NRXN3, NSD1, NSD2, NSD3, NSMAF, NSMCE2, NT5C2, NTHL1, NTN4, NTRK1, NTRK2, NTRK3, NUAK1, NUDT11, NUDT14, NUMA1, NUP133, NUP210L, NUP214, NUP93, NUP98, NUTM1, NUTM2A, NUTM2B, NXF1, OBSCN, OCRL, ODAM, ODF4, OFD1, OLIG2, OMA1, OMD, OOSP2, OR10A7, OR10AG1, OR10G7, OR10G9, OR10R2, OR11L1, OR1M1, OR2A2, OR2A42, OR2L13, OR2M4, OR2T33, OR2T35, OR2T4, OR2W3, OR4A16, OR4C13, OR4C15, OR4C46, OR4C6, OR4K1, OR4K14, OR4L1, OR51I2, OR52E8, OR52N1, OR5B17, OR5L1, OR5L2, OR5T1, OR6K3, OR8H2, OR8K1, OSMR, OTOGL, OTOP1, OTUD7A, OVCH1, OXA1L, P2RY8, P4HTM, PABPC1, PABPC1L, PACSIN1, PAFAH1B2, PAG1, PAIP1, PAK3, PAK5, PALB2, PAN3, PAPLN, PARD3, PARD6B, PASD1, PASK, PATJ, PATZ1, PAX3, PAX5, PAX7, PAX8, PBRM1, PBX1, PCBP1, PCDH11X, PCDH15, PCDH17, PCDH18, PCDH9, PCDHB1, PCDHB6, PCDHB8, PCED1B, PCLO, PCM1, PCSK5, PCSK6, PDAP1, PDCD1LG2, PDCD2L, PDCD6, PDE6G, PDE7B, PDGFB, PDGFC, PDGFRA, PDGFRB, PDHB, PDIA4, PDS5A, PDS5B, PDSS2, PDXDC1, PDYN, PDZD2, PDZRN3, PEAR1, PEG3, PER1, PERM1, PFAS, PFKP, PGAP2, PGR, PHC2, PHF3, PHF6, PHIP, PHLDA1, PHOX2B, PI4KA, PICALM, PIERCE2, PIEZO2, PIGT, PIK3AP1, PIK3C2A, PIK3C2B, PIK3C2G, PIK3CA, PIK3CB, PIK3CD, PIK3CG, PIK3IP1, PIK3R1, PIK3R2, PIK3R4, PIK3R5, PIK3R6, PIM1, PITPNM2, PKD1L2, PKHD1, PKHD1L1, PKP4, PLA2R1, PLAG1, PLB1, PLCB4, PLCD1, PLCE1, PLCG1, PLCG2, PLCH2, PLEC, PLEKHA8, PLSCR4, PLXNA2, PLXNA3, PLXNB2, PLXND1, PML, PMS1, PMS2, PNKD, PNLIPRP3, PNN, PNPLA7, PNRC1, PODNL1, POF1B, POLD1, POLE, POLG, POLQ, POLR1G, POLRMT, PORCN, POT1, POTEC, POTED, POU2AF1, POU2F2, POU5F1, PPARD, PPARG, PPFIBP1, PPIAL4G, PPM1D, PPM1J, PPP1R15A, PPP1R3A, PPP1R9A, PPP2R1A, PPP2R5A, PPP3CA, PPP6C, PPP6R2, PRB2, PRB4, PRCC, PRDM1, PRDM16, PRDM2, PRDM9, PREX2, PRF1, PRG4, PRKAB2, PRKACA, PRKAR1A, PRKCB, PRKCG, PRKCI, PRKCQ, PRKCZ, PRKD1, PRKX, PRLR, PROKR2, PROM1, PROSER1, PRPF40B, PRRX1, PRSS1, PRUNE2, PRX, PSIP1, PTCH1, PTCHD4, PTEN, PTGFRN, PTK2, PTK2B, PTK6, PTMA, PTN, PTPDC1, PTPN1, PTPN11, PTPN12, PTPN13, PTPN14, PTPN2, PTPN6, PTPRB, PTPRC, PTPRD, PTPRK, PTPRO, PTPRT, PTPRU, PVRIG, PWWP2A, PXDN, PXMP4, QKI, RAB40A, RABEP1, RAC1, RAD17, RAD21, RAD51B, RADIL, RAF1, RAG1, RAG2, RALGDS, RANBP2, RANBP6, RANBP9, RAP1GDS1, RAPGEF1, RAPGEF5, RARA, RASA1, RASAL1, RASGEF1A, RASGEF1C, RASGRF2, RASGRP2, RASSF6, RASSF8, RB1, RBBP6, RBM10, RBM12, RBM15, RBM27, RBM39, RBMX, RBMXL3, RBPJ, RCAN2, RECQL4, REL, RELA, RELB, RELN, RESF1, RET, REV3L, RFC1, RFLNA, RFTN1, RFWD3, RFX6, RGL1, RGPD3, RGS12, RGS7, RHEB, RHOA, RHOB, RHOH, RHPN2, RICTOR, RIMBP2, RIMS1, RIMS2, RIOK2, RIPK1, RIT1, RIT2, RMI2, RNF103, RNF111, RNF168, RNF20, RNF207, RNF213, RNF43, ROBO2, ROS1, RP1L1, RPL10, RPL22, RPL5, RPN1, RPS13, RPS15, RPS2, RPS27, RPS6KA3, RPTOR, RRAS, RRAS2, RREB1, RSBN1L, RSPH14, RSPO2, RSPO3, RTL9, RTTN, RUFY1, RUMY4, RUNX1, RUNX1T1, RXFP3, RXRA, RYR1, RYR2, S100A7, S1PR1, S1PR2, SACS, SAGE1, SALL1, SALL3, SALL4, SAMD9L, SAMHD1, SAMM50, SATB2, SAV1, SBDS, SBSN, SCAF4, SCAPER, SCN10A, SCN11A, SCN5A, SCN9A, SCUBE3, SDC4, SDHA, SDHAF2, SDHB, SDHC, SDHD, SDK1, SDK2, SELP, SEMA3C, SEMA3E, SEMA5A, SEMA5B, SEMG1, SERHL2, SERPINA1, SERPINA12, SERPINB13, SERPING1, SET, SETBP1, SETD1B, SETD2, SETDB1, SF1, SF3B1, SFPQ, SFRP4, SFXN4, SGK1, SH2B3, SH3GL1, SHANK1, SHANK2, SHKBP1, SHPRH, SHROOM3, SHTN1, SI, SIGLEC8, SIN3A, SIN3B, SIRAL1, SIRPA, SIRPB1, SIRPB2, SIRT4, SIX1, SIX2, SKI, SKP2, SLC12A6, SLC15A1, SLC15A2, SLC16A4, SLC17A5, SLC1A3, SLC1A6, SLC26A3, SLC29A2, SLC2A13, SLC34A2, SLC38A3, SLC38A8, SLC39A12, SLC44A3, SLC45A3, SLC4A10, SLC4A5, SLC5A3, SLC6A11, SLC6A15, SLC6A2, SLC6A3, SLC7A13, SLC7A6OS, SLC9C2, SLCO1B1, SLIT2, SLITRK3, SLITRK5, SLITRK6, SLURP1, SMAD2, SMAD3, SMAD4, SMARCA1, SMARCA4, SMARCB1, SMARCD1, SMARCE1, SMC1A, SMC1B, SMC2, SMC3, SMC4, SMG1, SMG5, SMG6, SMG7, SMG8, SMO, SMU1, SMURF2, SND1, SNED1, SNRK, SNRPA, SNX19, SNX25, SNX29, SNX31, SNX7, SOAT1, SOCS1, SON, SORCS1, SORCS2, SOS1, SOX17, SOX2, SOX21, SOX5, SOX9, SPAG17, SPANXN2, SPART, SPATA18, SPECC1, SPEN, SPHK1, SPHKAP, SPMIP4, SPN, SPOP, SPRR2B, SPRY3, SPTA1, SPTAN1, SPTB, SPTBN2, SPTBN4, SPTBN5, SRC, SRCAP, SRGAP3, SRPX, SRRT, SRSF1, SRSF2, SRSF3, SS18, SS18L1, SSB, SSH1, SSH3, SSX1, SSX2, SSX4, ST3GAL6, ST6GAL2, ST6GALNAC3, STAG1, STAG2, STAT3, STAT4, STAT5B, STAT6, STC1, STIL, STIM1, STK11, STK11IP, STK26, STK31, STRADA, STRN, STX2, STYK1, SUFU, SULT1B1, SUZ12, SWAP70, SYK, SYN2, SYNCRIP, SYNE1, SYNE2, SYNE3, SYNGR2, SYT10, SYT4, TAB3, TACC1, TAF1, TAF11, TAF15, TAF1L, TAL1, TAL2, TAP1, TAS2R60, TBC1D12, TBC1D32, TBC1D3B, TBL1XR1, TBP, TBR1, TBX18, TBX22, TBX3, TCEA1, TCERG1, TCF12, TCF3, TCF7, TCF7L2, TCHH, TCL1A, TCP11L2, TDG, TDRD1, TDRD10, TEC, TENM2, TENT4B, TENT5C, TENT5D, TEP1, TERT, TET1, TET2, TET3, TEX14, TEX15, TFAP2D, TFAP4, TFDP1, TFE3, TFEB, TFG, TFPT, TFRC, TG, TGFA, TGFBR1, TGFBR2, TGFBR3, TGIF1, TGM1, THAP12, THBS1, THBS2, THRAP3, THSD7A, THSD7B, TIMM17A, TKTL2, TLE1, TLE4, TLL1, TLL2, TLR2, TLR4, TLR5, TLR6, TLR7, TLR9, TLX1, TLX3, TM4SF18, TM9SF1, TMCO4, TMEM127, TMEM132B, TMEM132D, TMEM147, TMEM201, TMEM216, TMEM220, TMEM243, TMEM40, TMPRSS11A, TMPRSS11D, TMPRSS13, TMPRSS2, TMSB4X, TMTC2, TMTC3, TNC, TNF, TNFAIP3, TNFAIP6, TNFRSF10A, TNFRSF14, TNFRSF17, TNFRSF1B, TNFSF10, TNFSF8, TNN, TNR, TNRC6A, TOP1, TOX, TP53, TP53BP1, TP53BP2, TP53INP1, TP63, TP73, TPM3, TPM4, TPO, TPR, TPTE2, TPX2, TRAF2, TRAF3, TRAF6, TRAF7, TRAK1, TRERF1, TRHDE, TRIM23, TRIM24, TRIM27, TRIM33, TRIM37, TRIM48, TRIM51, TRIM58, TRIO, TRIOBP, TRIP11, TRIP12, TRO, TRPA1, TRPM1, TRPM2, TRPM3, TRPS1, TRPV5, TRPV6, TRRAP, TSC1, TSC2, TSC22D1, TSHR, TSHZ2, TSHZ3, TSPEAR, TSPYL2, TTK, TTLL5, TTLL9, TTN, TUBA3C, TUBGCP6, TWNK, TXNDC8, TXNIP, TYRP1, TYSND1, U2AF1, U2AF2, UACA, UBA2, UBA6, UBB, UBE2A, UBE2D1, UBR1, UBR3, UBR5, UCHL5, UGT2A3, UGT2B10, ULK2, UNC13C, UNC5C, UNC5D, UNC80, UNCX, URB2, USH2A, USP10, USP13, USP16, USP25, USP28, USP29, USP31, USP44, USP5, USP6, USP7, USP8, USP9X, UTP20, VANGL1, VARS2, VAV1, VCAN, VCX3B, VEZF1, VHL, VILL, VMA21, VN1R4, VPS13B, VTI1A, VWA7, VWF, VXN, WAC, WAPL, WAS, WASF3, WDCP, WDFY3, WDR12, WDR24, WDR45, WDR64, WDR75, WDR86, WDTC1, WHR1, WIF1, WIPF2, WNK1, WNK2, WNT2, WNT5B, WRN, WT1, WWP1, WWTR1, XBP1, XIRP2, XPA, XPC, XPNPEP2, XPO1, XPO4, XRN1, YEATS4, YTHDF2, YWHAE, ZAN, ZBTB16, ZBTB20, ZBTB5, ZBTB7A, ZBTB7B, ZC3H12A, ZCCHC12, ZCCHC8, ZDBF2, ZDHHC4, ZEB1, ZEB2, ZFHX3, ZFHX4, ZFP36L1, ZFP36L2, ZFP91, ZFR2, ZFX, ZG16, ZHX2, ZIC1, ZIC3, ZIC4, ZMIZ1, ZMYM2, ZMYM3, ZMYND10, ZNF133, ZNF180, ZNF208, ZNF217, ZNF226, ZNF227, ZNF292, ZNF331, ZNF384, ZNF429, ZNF462, ZNF469, ZNF471, ZNF479, ZNF483, ZNF497, ZNF521, ZNF536, ZNF572, ZNF595, ZNF608, ZNF620, ZNF638, ZNF658, ZNF668, ZNF677, ZNF687, ZNF750, ZNF765, ZNF770, ZNF804A, ZNF804B, ZNF823, ZNF830, ZNF831, ZNF844, ZNF99, ZNRF3, ZRANB3, ZRSR2, ZSWIM3, ZWILCH, ZZEF1

Column: 41598_2020_62279_MOESM2_ESM.xlsx-ST26-Supplementary_Table_26_Hallmarks_of_cancer_and_status_of_cancer_gene_census_of_the_most_relevant_genes_according_to_the_COSMIC_database
Caption: Supplementary Dataset
Genes (144): ABL1, AKT1, AKT3, AP1S1, AR, ARID1A, ATM, ATR, BARD1, BCL2, BLM, BRCA1, BRCA2, BRIP1, BUB1B, CARM1, CASP8, CCND1, CCNK, CDC42, CDH1, CDH2, CDK2, CDK4, CDKN1B, CDKN2A, CHD4, CHEK2, CREBBP, CTCF, CTNNB1, CXCL8, CYP2D6, EGF, EGFR, EP300, EPCAM, ERBB2, ERBB3, ERCC1, ERCC2, ESR1, FCGR2A, FCGR3A, FGF3, FGF4, FGFR1, FGFR2, FOS, FOXA1, FYN, GATA3, GJB2, GNL3, GRB2, GSTP1, HCFC2, HMGB1, IGF1, IL6, INPP4B, INS, IRF1, IRS1, JAK2, JUN, KAT2B, KMT2C, KRAS, LARP7, LCK, MAP2K4, MAP3K1, MAPK1, MAPK14, MAPK8, MAX, MDM4, MED1, MLH1, MORC4, MRE11, NBN, NCOA2, NCOA6, NCOR1, NF1, NF2, NFKB1, NIPBL, NOTCH1, NOTCH2, NQO2, PALB2, PDPK1, PERP, PIGB, PIK3CA, PIK3CB, PIK3R1, PIK3R2, PIK3R3, PLCG1, PMS2, POLE, PPARA, PPP2R1A, PPP2R5D, PTEN, PTPN11, RAC1, RAC3, RAD51, RAD51C, RB1, RBBP8, RECQL, RELA, RNF43, RNF8, RPA1, RPA3, RPL5, RRM1, SERPINE1, SF3B1, SMARCB1, SMARCE1, SOD2, SPOP, SRC, STAT3, TGFB1, TNFRSF11B, TOP2A, TOP3A, TP53, TUBB1, UROD, VEGFA, WWTR1, XRCC1, YAP1, ZC3H13

Column: 41598_2020_62279_MOESM2_ESM.xlsx-ST27-Unnamed_9
Caption: Supplementary Dataset
Genes (64): ABL1, AKT1, AKT3, AP1S1, AR, ARID1A, ATM, ATR, BARD1, BCL2, BLM, BRCA1, BRCA2, BRIP1, BUB1B, CARM1, CASP8, CCND1, CDC42, CDH1, CDH2, CDH4, CDK2, CDK4, CDKN1B, CDKN2A, CHEK2, CREBBP, CTCF, CTNNB1, CXCL8, EGF, EGFR, EP300, ERBB3, ERCC1, ERCC2, ESR1, FGF4, FGFR1, FGFR2, FOS, FOXA1, FYN, GATA3, GSTP1, HMGB1, IGF1, IL6, INS, IRF1, IRS1, JAK2, KAT2B, KRAS, MAPK14, MAPK8, MRE11, NCOR1, NFKB1, NIPBL, NOTCH1, POLE, RBBP8

Column: 41598_2020_62279_MOESM2_ESM.xlsx-ST27-Unnamed_10
Caption: Supplementary Dataset
Genes (96): AKT1, AKT3, AP1S1, AR, ARID1A, ATM, ATR, BARD1, BCL2, BLM, BRCA1, BRCA2, BRIP1, BUB1B, CARM1, CASP8, CCND1, CCNK, CDC42, CDH1, CDH2, CDH4, CDK2, CDK4, CDKN1B, CDKN2A, CHCHD4, CHEK2, CREBBP, CTCF, CTNNB1, CXCL8, CYP2D6, EGF, EGFR, EP300, EPCAM, ERBB2, ERBB3, ERCC1, ERCC2, ESR1, FGF3, FGF4, FGFR1, FGFR2, FOS, FOXA1, FYN, GATA3, GJB2, GNL3, GRB2, GSTP1, HMGB1, IGF1, IL6, INS, IRF1, IRS1, JAK2, JUN, KAT2B, KRAS, MAP2K4, MAPK1, MAPK14, MAPK8, MAX, MED1, MLH1, MRE11, NBN, NCOR1, NF1, NFKB1, NIPBL, NOTCH1, NOTCH2, PIK3CB, PIK3R1, PPARA, PPP2R1A, PTEN, RAC1, RAD51, RECQL, RELA, RPA1, RPL5, SMARCB1, STAT3, TGFB1, TOP2A, VEGFA, XRCC1

Column: 41598_2020_62279_MOESM2_ESM.xlsx-ST27-Unnamed_11
Caption: Supplementary Dataset
Genes (110): AKT3, AP1S1, AR, ARID1A, ATM, ATR, BARD1, BCL2, BLM, BRCA1, BRCA2, BRIP1, BUB1B, CARM1, CASP8, CCND1, CCNK, CDC42, CDH1, CDH2, CDH4, CDK2, CDK4, CDKN1B, CDKN2A, CHEK2, CREBBP, CTCF, CTNNB1, CXCL8, CYP2D6, EGF, EGFR, EP300, EPCAM, ERBB2, ERBB3, ERCC1, ERCC2, ESR1, FCGR2A, FGF3, FGF4, FGFR1, FGFR2, FOS, FOXA1, FYN, GATA3, GNL3, GRB2, GSTP1, HMGB1, IGF1, IL6, INS, IRS1, JAK2, JUN, KAT2B, KMT2C, KRAS, LCK, MAP2K4, MAPK1, MAPK14, MAPK8, MDM4, MED1, MLH1, MRE11, NBN, NCOA2, NCOA6, NCOR1, NF1, NF2, NFKB1, NIPBL, NOTCH1, NOTCH2, PDPK1, PIK3CA, PIK3CB, PIK3R1, PIK3R2, POLE, PPARA, PPP2R5D, PTEN, PTPN11, RAC1, RAD51, RAD51C, RB1, RELA, RPA1, RPA3, RPL5, SERPINE1, SMARCB1, SRC, STAT3, TGFB1, TOP2A, TOP3A, TP53, VEGFA, WWTR1, XRCC1

Column: 41598_2020_62279_MOESM2_ESM.xlsx-ST27-Unnamed_12
Caption: Supplementary Dataset
Genes (120): AP1S1, AR, ARID1A, ATM, ATR, BARD1, BCL2, BLM, BRCA1, BRCA2, BRIP1, BUB1B, CARM1, CASP8, CCND1, CCNK, CDC42, CDH1, CDH2, CDH4, CDK2, CDK4, CDKN1B, CDKN2A, CHCHD4, CHEK2, CREBBP, CTCF, CTNNB1, CXCL8, CYP2D6, EGF, EGFR, EP300, EPCAM, ERBB2, ERBB3, ERCC1, ERCC2, ESR1, FCGR2A, FCGR3A, FGF3, FGF4, FGFR1, FGFR2, FOS, FOXA1, FYN, GATA3, GJB2, GNL3, GRB2, GSTP1, HMGB1, IGF1, IL6, INS, IRF1, IRS1, JAK2, JUN, KAT2B, KMT2C, KRAS, LCK, MAP2K4, MAP3K1, MAPK1, MAPK14, MAPK8, MAX, MED1, MLH1, MRE11, NBN, NCOR1, NF1, NF2, NFKB1, NIPBL, NOTCH1, NOTCH2, PALB2, PDPK1, PERP, PIK3CA, PIK3CB, PIK3R1, PIK3R2, PIK3R3, PLCG1, PMS2, POLE, PPARA, PPP2R1A, PTEN, PTPN11, RAC1, RAC3, RAD51, RAD51C, RB1, RBBP8, RELA, RNF8, RPA1, RPA3, SERPINE1, SMARCB1, SOD2, SRC, STAT3, TGFB1, TOP2A, TP53, VEGFA, WWTR1, XRCC1, YAP1

Column: 41598_2020_62279_MOESM2_ESM.xlsx-ST27-Unnamed_13
Caption: Supplementary Dataset
Genes (113): AR, ARID1A, ATM, ATR, BARD1, BCL2, BLM, BRCA1, BRCA2, BRIP1, BUB1B, CARM1, CASP8, CCND1, CCNK, CDC42, CDH1, CDH2, CDH4, CDK2, CDK4, CDKN1B, CDKN2A, CHEK2, CREBBP, CTCF, CTNNB1, CXCL8, CYP2D6, EGF, EGFR, EP300, EPCAM, ERBB2, ERBB3, ERCC1, ERCC2, ESR1, FCGR2A, FGF3, FGF4, FGFR1, FGFR2, FOS, FOXA1, FYN, GATA3, GJB2, GNL3, GRB2, GSTP1, HMGB1, IGF1, IL6, INS, IRF1, IRS1, JAK2, JUN, KRAS, LCK, MAP2K4, MAP3K1, MAPK1, MAPK14, MAPK8, MDM4, MED1, MLH1, MRE11, NBN, NF1, NF2, NFKB1, NIPBL, NOTCH1, NOTCH2, PALB2, PDPK1, PERP, PIK3CA, PIK3CB, PIK3R1, PIK3R2, PLCG1, PMS2, PPARA, PPP2R1A, PPP2R5D, PTEN, PTPN11, RAC1, RAD51, RB1, RBBP8, RELA, RNF8, RPA1, RPA3, SERPINE1, SF3B1, SMARCB1, SOD2, SRC, STAT3, TGFB1, TNFRSF11B, TOP2A, TP53, VEGFA, WWTR1, XRCC1, YAP1

Column: 41598_2020_62279_MOESM2_ESM.xlsx-ST27-Unnamed_14
Caption: Supplementary Dataset
Genes (113): ARID1A, ATM, ATR, BARD1, BCL2, BLM, BRCA1, BRCA2, BRIP1, BUB1B, CARM1, CASP8, CCND1, CCNK, CDC42, CDH1, CDH2, CDH4, CDK2, CDK4, CDKN1B, CDKN2A, CHCHD4, CHEK2, CREBBP, CTCF, CTNNB1, CXCL8, CYP2D6, EGF, EGFR, EP300, ERBB2, ERBB3, ERCC1, ERCC2, ESR1, FCGR2A, FCGR3A, FGF3, FGF4, FGFR1, FGFR2, FOS, FOXA1, FYN, GATA3, GJB2, GRB2, GSTP1, HMGB1, IGF1, IL6, INS, IRF1, IRS1, JAK2, JUN, KAT2B, KMT2C, KRAS, LCK, MAP2K4, MAP3K1, MAPK1, MAPK14, MAPK8, MDM4, MED1, MLH1, MRE11, NBN, NCOA2, NCOR1, NF1, NF2, NFKB1, NIPBL, NOTCH1, NOTCH2, NQO2, PDPK1, PERP, PIK3CA, PIK3CB, PIK3R1, PIK3R2, PLCG1, PMS2, PPARA, PPP2R1A, PTEN, PTPN11, RAC1, RAC3, RAD51, RB1, RBBP8, RELA, RNF8, RPA1, RPA3, SERPINE1, SMARCB1, SRC, STAT3, TGFB1, TNFRSF11B, TP53, VEGFA, WWTR1, XRCC1, YAP1

Column: 41598_2020_62279_MOESM2_ESM.xlsx-ST27-Unnamed_15
Caption: Supplementary Dataset
Genes (118): ATM, ATR, BARD1, BCL2, BLM, BRCA1, BRCA2, BRIP1, BUB1B, CARM1, CASP8, CCND1, CCNK, CDC42, CDH1, CDH2, CDH4, CDK2, CDK4, CDKN1B, CDKN2A, CHEK2, CREBBP, CTCF, CTNNB1, CXCL8, CYP2D6, EGF, EGFR, EP300, EPCAM, ERBB2, ERBB3, ERCC1, ERCC2, ESR1, FCGR3A, FGF3, FGF4, FGFR1, FGFR2, FOS, FOXA1, FYN, GATA3, GJB2, GNL3, GRB2, GSTP1, HMGB1, IGF1, IL6, INPP4B, INS, IRF1, IRS1, JAK2, JUN, KAT2B, KMT2C, KRAS, LCK, MAP2K4, MAP3K1, MAPK1, MAPK14, MAPK8, MAX, MED1, MLH1, MRE11, NBN, NCOA2, NCOR1, NF1, NF2, NFKB1, NIPBL, NOTCH1, NOTCH2, PALB2, PDPK1, PERP, PIK3CA, PIK3CB, PIK3R1, PIK3R2, PLCG1, PMS2, POLE, PPARA, PPP2R1A, PPP2R5D, PTEN, PTPN11, RAC1, RAC3, RAD51, RAD51C, RB1, RECQL, RELA, RPA1, RPA3, RPL5, SERPINE1, SMARCB1, SOD2, SRC, STAT3, TGFB1, TNFRSF11B, TOP2A, TP53, VEGFA, WWTR1, XRCC1, YAP1

Column: 41598_2020_62279_MOESM2_ESM.xlsx-ST27-Unnamed_16
Caption: Supplementary Dataset
Genes (112): ATR, BARD1, BCL2, BLM, BRCA1, BRCA2, BRIP1, BUB1B, CARM1, CASP8, CCND1, CCNK, CDC42, CDH1, CDH2, CDH4, CDK2, CDK4, CDKN1B, CDKN2A, CHCHD4, CHEK2, CREBBP, CTCF, CTNNB1, CXCL8, EGF, EGFR, EP300, ERBB2, ERBB3, ERCC1, ERCC2, ESR1, FCGR2A, FGF4, FGFR1, FGFR2, FOS, FOXA1, FYN, GATA3, GJB2, GNL3, GRB2, GSTP1, HMGB1, IGF1, IL6, INPP4B, INS, IRF1, IRS1, JAK2, JUN, KAT2B, KRAS, LCK, MAP2K4, MAPK1, MAPK14, MAPK8, MAX, MDM4, MED1, MLH1, MRE11, NBN, NCOA2, NCOA6, NCOR1, NF1, NF2, NFKB1, NIPBL, NOTCH1, NOTCH2, PDPK1, PERP, PIK3CA, PIK3CB, PIK3R1, PIK3R2, PLCG1, POLE, PPARA, PPP2R1A, PTEN, PTPN11, RAC1, RAD51, RAD51C, RB1, RBBP8, RECQL, RELA, RNF43, RNF8, RPA1, RPA3, RPL5, SERPINE1, SMARCB1, SOD2, SRC, STAT3, TGFB1, TOP2A, TP53, VEGFA, WWTR1, YAP1

Column: 41598_2020_62279_MOESM2_ESM.xlsx-ST27-Unnamed_17
Caption: Supplementary Dataset
Genes (110): BARD1, BCL2, BLM, BRCA1, BRCA2, BRIP1, BUB1B, CARM1, CASP8, CCND1, CCNK, CDC42, CDH1, CDH2, CDH4, CDK2, CDK4, CDKN1B, CDKN2A, CHEK2, CREBBP, CTCF, CTNNB1, CXCL8, EGF, EGFR, EP300, ERBB2, ERBB3, ERCC1, ERCC2, ESR1, FCGR3A, FGF3, FGF4, FGFR1, FGFR2, FOS, FOXA1, FYN, GATA3, GJB2, GNL3, GRB2, GSTP1, HMGB1, IGF1, IL6, INS, IRF1, IRS1, JAK2, JUN, KAT2B, KMT2C, KRAS, LCK, MAP2K4, MAP3K1, MAPK1, MAPK14, MAPK8, MAX, MDM4, MED1, MLH1, MRE11, NCOA2, NCOR1, NF1, NF2, NFKB1, NIPBL, NOTCH1, NOTCH2, PDPK1, PERP, PIGB, PIK3CA, PIK3CB, PIK3R1, PIK3R2, PIK3R3, PLCG1, PPARA, PPP2R1A, PTEN, PTPN11, RAC1, RAC3, RAD51, RAD51C, RB1, RBBP8, RELA, RNF8, RPA1, RRM1, SERPINE1, SMARCB1, SOD2, SRC, STAT3, TGFB1, TNFRSF11B, TOP2A, TP53, VEGFA, XRCC1, YAP1

Column: 41598_2020_62279_MOESM2_ESM.xlsx-ST27-Unnamed_18
Caption: Supplementary Dataset
Genes (112): BCL2, BLM, BRCA1, BRCA2, BRIP1, BUB1B, CARM1, CASP8, CCND1, CCNK, CDC42, CDH1, CDH2, CDH4, CDK2, CDK4, CDKN1B, CDKN2A, CHEK2, CREBBP, CTCF, CTNNB1, CXCL8, CYP2D6, EGF, EGFR, EP300, EPCAM, ERBB2, ERBB3, ERCC1, ERCC2, ESR1, FCGR2A, FGF3, FGF4, FGFR1, FGFR2, FOS, FOXA1, FYN, GATA3, GJB2, GNL3, GRB2, GSTP1, HMGB1, IGF1, IL6, INS, IRF1, IRS1, JAK2, JUN, KAT2B, KRAS, LCK, MAP2K4, MAP3K1, MAPK1, MAPK14, MAPK8, MAX, MDM4, MED1, MLH1, MRE11, NBN, NCOA6, NCOR1, NF1, NF2, NFKB1, NIPBL, NOTCH1, NOTCH2, PALB2, PDPK1, PERP, PIK3CA, PIK3CB, PIK3R1, PIK3R2, PLCG1, PPARA, PPP2R1A, PTEN, PTPN11, RAC1, RAC3, RAD51, RAD51C, RB1, RBBP8, RELA, RNF8, RPA1, RPA3, RPL5, SERPINE1, SMARCB1, SOD2, SRC, STAT3, TGFB1, TNFRSF11B, TOP2A, TP53, VEGFA, WWTR1, XRCC1, YAP1
